Gene lists read by software from the paper's tables and supplementary files (Rummagene). Names were converted to human gene symbols, whatever the organism studied; row order is not kept.

Genes (7): CHRDL2, NPTN, LRRC15, RSPO1, HAMP, OBP2B, FTL
Column: mmc2.xlsx-ST5-Unnamed_6

Genes (153): PLBD2, PPY, DEFB104A, B4GALT2, CTSS, DEFB110, PLA2G2A, B4GALT3, TMEM108, LMAN2, DEFB107A, SPARCL1, TAC1, PCOLCE, YES1, PRR16, CBR3, CXCL16, KLK14, CAPG, KRT17, PLA2R1, CD8A, FGFRL1, CA5A, STOML2, MAN2B2, TAGLN3, NT5C3B, ACE2, SCO1, CRYGS, CCL11, NCAN, OMD, FOXJ2, PRKCG, CDCP1, PROC, IL33R, KRT72, SMPD1, CST2, MBTPS1, PRC1, SNX8, COL9A1, SSU72, GRN, B3GLCT, KPNA2, PPP2R3A, CTSV, CLPS, IL6, TMEM167A, MEPE, ALDOC, EPOR, SLAMF1, ANGPTL3, KRT16, SLC5A8, DPT, IDS, NAGK, SLITRK5, SLC41A2, MSR1, ISLR2, CHEK1, FGL1, BTNL8, PRL, CILP2, TWSG1, RSPO4, PNPO, MAZ, TNFRSF11B, DIABLO, EPO, F3, ADA2, GDF15, PSMG3, CA11, ART4, PDZD7, TNFRSF1B, ARF5, ACBD7, GBP1, XRCC1, SIGLEC7, TREM2, VIM, CLEC3B, CRIM1, SIGLEC12, LTB4R, UXS1, RAET1L, GRP, CST6, FCER2, REG1A, CLN5, ARAF, HSPD1, TNNT2, RPS3A, GPC3, CRIP1, LAMP1, PSMA1, CCNB1, KRT5, HSD17B7, ALK, PTPRD, GRAMD1C, TAFA2, WBP2, REN, PLVAP, CDC25A, EFNA3, NPPB, CDHR5, EYS, CLEC7A, CD248, KAT2A, FGF8, GP1BA, GZMK, SPG21, THBS2, C1QTNF1, FAM151A, LGALS9, VCAM1, CKB, FRZB, BRDT, MMP12, NET1, SCARA5, H1-10, HTR6, FBXL4, RAB22A
Column: mmc2.xlsx-ST7-Unnamed_10

Paper: PMC13676126
